Paper: PMC5589658
Gene lists read by software from the paper's tables and supplementary files (Rummagene). Names were converted to human gene symbols, whatever the organism studied; row order is not kept.

Column: oncotarget-08-55280-s002.xlsx-DEG_Zebrafish-Gene; oncotarget-08-55280-s002.xlsx-DEG_HUMAN-Unnamed_0
Caption: 0.67. We finally obtained 1679 up- and 1183 down-regulated transcripts for the tumor tissues (**Supplementary Table 1**)
Genes (267): AGGF1 AK1 ALDH18A1 ANKH APP ARHGAP11A ARPC5L ASF1B ASIC2 ASPM ASPN ATP1B1 ATP2B2 ATP2B3 AURKA AURKB BIRC5 BRCA2 BRD7 BRIP1 BTBD10 C1orf21 C6orf62 CALD1 CALM1 CALM2 CALM3 CAMK2B CBX1 CBX3 CCNA2 CCNB1 CCNB2 CDA CDC45 CDC6 CDIPT CDK1 CDK2 CDKAL1 CDKN2C CELF4 CENPK CEP57L1 CHAF1A CHEK1 CHST2 CKS1B CKS2 CLCN4 COX4I1 COX4I2 CTNND2 CYCS DAP3 DCTD DDX39A DESI1 DGCR2 DLGAP5 DNAJC9 DPH6 DSCC1 DVL3 DYNC1I1 DYNLRB1 E2F7 EIF3G EIF3M EIF4A3 EIF4E3 ELAVL1 ELAVL4 ENOSF1 ERBB3 ERCC1 ESCO2 EZH2 FANCI FEZ1 GABARAPL2 GAD1 GFAP GID8 GINS2 GINS4 GLOD4 GNA11 GNAO1 GNG3 GNL3 GNPTAB GPM6B GRB2 GRK4 GRN GTSE1 HAUS1 HEATR1 HELLS HMGN2 HMMR HNRNPA0 HOMER1 HTT IFT81 INTS9 IVNS1ABP KCTD5 KIDINS220 KIF11 KIF14 KIF20A KIF2C KIF3C KLF6 KLF7 KPNA2 LEPR LETM1 LGI1 LIG1 LRRC42 LTV1 LYSMD2 MAD2L1 MAK MAP1LC3A MASTL MBOAT2 MCM2 MCM4 MCM6 MCM7 MEAF6 MED16 MED17 MELK MFAP4 MGAT4B MIMS2 MKI67 MOV10 MTFR2 MXD3 MYBL2 MYBPC2 MYCBP2 MYCL NAP1L1 NCAPD2 NCAPD3 NCAPG NCAPH NCBP2 NDC80 NDEL1 NDFIP1 NEDD1 NEFM NELFCD NFIL3 NIP7 NPHP3 NPTXR NR2F1 NR2F2 NSD2 NUDT1 NUF2 NUFIP1 NUP37 NUSAP1 OIP5 ORC6 PARVA PARVB PBK PDIK1L PDXK PENK PIF1 PLK1 PNO1 POLE2 PPP1R2 PPP2R3C PRIM1 PRKCB PSMB5 PSMB7 PTPN2 RAB15 RABGGTA RAD18 RAD51 RANBP1 RARS2 RBMX RCOR2 RFC5 RGS7 RNASEH2A RNASEH2B RNF175 RPL6 RPS6 RRM2 RTKN2 RTN1 RUNDC3A SAE1 SEC11A SERP2 SESTD1 SFPQ SH3GL2 SIX3 SKP2 SLC2A3 SLC6A1 SLC9A6 SMC4 SNN SNRPD1 SNRPD2 SNX12 SNX3 SOX6 SPC25 SQSTM1 SSRP1 STAT2 STING1 STX12 STXBP1 SULT4A1 SYBU SYNGR3 SYT4 TACC3 TFDP2 TGIF1 THOC2 TIAL1 TIMELESS TK1 TMEM11 TMPO TOP2A TP53 TRMT44 TTK TUFT1 TWF1 TYMS UBE2C UBE2G1 UBE2N UBE2S UBE2T UHRF1 VEZF1 VPS28 WEE1 WIPI2 ZDHHC2
